Paper: PMC8392754
Gene lists read by software from the paper's tables and supplementary files (Rummagene). Names were converted to human gene symbols, whatever the organism studied; row order is not kept.

Column: biomolecules-11-01152.nxml--Gene_Protein
Genes (7): SNAI2, CDKN2A, ING3, ZEB1, SNAI1, CDKN1A, TWIST1
